Paper: PMC9377018 (part 3 of 3)
Source: Rummagene, which extracts columns of genes from supplementary tables. Genes are given as human symbols even where the study used another organism, and not in the table's order.

Column: Table_5.xlsx-monocyte-like_MФ-Genes
Caption: those macrophage states with a minimum of 30 DE genes between COPD and control (**Table S5**)  Click here for additional data file
Genes (1451): NDUFB9, TCEAL8, PTBP3, TOMM7, HNMT, IK, ADAM10, CLIP1, ANP32B, SH3BP5, SYK, TASOR, ATP6V1H, TGFBI, TMBIM6, CD164, NCK1, GRSF1, HMGB2, RAB14, HIPK2, RIGI, STX7, FKBP5, CLTC, RMDN3, YY1, SLU7, RACK1, CHMP4B, OS9, TSLIG1, NRP1, TXNDC12, NDUFS4, RAB4A, ETNK1, SH3BGRL, IL2RG, ATG3, DOCK2, HLA-E, KLF3, PLIN2, UQCR11, LPL, CHURC1, DMXL2, COTL1, POMP, FNBP1, ILK, CGGBP1, PSMD1, CDC37, ATP6V1D, G3BP1, ITGAX, LAMP2, TALDO1, PSMD8, MGAT1, ITGB2, SNX9, DNMT1, FYRD1, SEPTIN7, RBM39, ATP5MJ, IFNGR1, PCBP1, PCBP2, PTCD3, GADD45GIP1, OLR1, SFT2D1, UQCRB, CD36, PABPC1, PAPOLA, RBM3, GALNT1, DICER1, PDIA4, ADI1, CASP1, MRPL13, ROCK1, NOP53, EPB41L3, GMFG, FBP1, GSN, REEP5, CTSB, PDIA3, NRIP1, RPS6KA1, LARS1, RPS23, SMS, LTA4H, SLTM, ATP5MC3, HLA-DMB, ARID4B, RAB6A, EIF5B, TSPO, CSDE1, RPN2, MRPL19, DRAP1, PPIB, REEP3, CRYBG1, TIMP2, COPB2, TRIP12, MYCBP2, RPS2, NDUFB5, NSD3, SNX27, ATP6V0E1, PPP4C, RPL39, PAPSS1, HADHA, MTHFD2, CANX, IDS, PSMD12, MACROH2A1, HECTD1, LPP, SRP14, PLXDC2, TPR, GPR65, CORO1C, UBE2L3, PEPD, APBB1IP, RTN4, HLA-G, TMX3, VAMP8, NAGK, FBXL5, THRAP3, EIF2S2, HSP90B1, TMBIM4, GAA, CYCS, SEC62, CNDP2, NDUFC2, MYL12A, ERAP1, CIAO1, OPN3, ADSS2, CYP27A1, TTC17, RAB8A, MBD4, PGD, MS4A4A, KIAA0232, LAMTOR4, ERO1A, UBE2B, EHD4, TLN1, HPGD, DHRS7, NDUFAB1, CTNNB1, VAPA, PPT1, CCDC90B, LAIR1, NDUFB7, APIP, PHLDA1, UBR5, DBNL, GOSR1, SORL1, SEPTIN11, MMP14, CUL3, CLEC7A, DST, CTSD, TRPM7, BIRC2, MOSPD2, SPCS1, NUCKS1, NPM1, CWC22, ELF1, SLC25A3, SMC3, GLYR1, GPNMB, FAM32A, ZFC3H1, SDCCAG8, EIF3A, ZNF638, S100A9, TNRC6B, PHACTR2, PAFAH1B2, DDX17, CCNL1, DNAJC3, UQCRQ, KIF5B, XRCC6, CD46, YTHDC1, PTGES3, SMC1A, ATP5PF, ALOX5, CCDC88A, AQR, ADA2, ZFP36L2, HEXB, MTPN, JUN, INIP, SARAF, BNIP3L, SLC31A1, CCR1, MAP3K2, ATF1, SLC11A1, RPL13A, HLA-DRB1, ALOX5AP, EIF4G1, MSR1, EFCAB14, UBR2, CD86, TERF2IP, ZNHIT1, HSPA9, MTCH1, RPS25, ARHGAP10, MCFD2, UPP1, CD151, RPLP1, PTPN11, RPL27A, NPC2, RAB8B, HMG20B, TRAPPC3, HSPA5, NEK6, CARD16, ACTR2, S100A8, RAB13, RPL10, HPS1, RAB18, COX7B, SAFB, PYURF, MICOS10, UQCR10, ATP5IF1, TM9SF2, SBNO1, GUSB, GOLGA4, SLFN11, ARHGDIB, TRIM14, AHNAK, PARK7, YWHAE, FLII, NDUFS5, SF3B5, RPL4, LYZ, MT-ATP8, CLPX, EEF2, HMGB1, ST3GAL1, SLC16A3, MBP, UBC, ARPC2, CDK12, SIRPA, TMED5, TTC1, CNIH4, OTULINL, LAMTOR5, PCYT1A, SSR4, DSTN, BSG, ATF6, CTSZ, NCKAP1L, CEBPG, RSRC1, EFR3A, EIF3M, PCMTD1, PTPRA, RAB2A, RPL12, IGSF6, MDH1, DR1, AP3B1, SRSF4, SORT1, MARCHF7, BMPR2, BTBD1, PLSCR1, CSNK1A1, THOC2, ERGIC2, DOCK11, DLD, PHKB, ACSL4, RAP2B, GNAI3, IGF2R, TMED2, MAP7D1, ITGAE, S100A10, PPIP5K2, RESF1, PPP1R12A, SPN, TTC7A, PITPNA, SSR3, XPO1, BAZ2B, SKIC3, SPP1, MT-ND4L, USP4, CBR1, RANBP1, ARL8B, TET2, PRPF38B, UBE2G2, LIPA, VMP1, PDCD4, RANBP2, RPL41, TCF25, WDFY1, PPIG, SCP2, DNM2, COPA, SRGN, ACER3, MTDH, HMGN1, ERBIN, SNX6, CCDC93, PPP1R7, UBE2A, TBL1XR1, TMED4, CRTAP, XRCC5, MT-ND1, IFI27, SLCO2B1, RBL2, FXR1, EIF4H, ARL6IP5, CLEC2B, LIMS1, DOCK8, ACADVL, ARCN1, AQP9, GPSM3, EBNA1BP2, EXOC5, NAP1L4, SET, BRD2, CTSA, RPS27L, LNPEP, GNB4, SH3BP2, TIMM8B, SEC31A, EXOC1, ZEB2, DECR1, TPT1, APLP2, C1orf162, ARPC3, GPRIN3, NRAS, ATP5F1B, EID1, CD163, RPL8, UBE2K, DIAPH2, PPP2R5A, SDCBP, ADD1, GAPVD1, HACD3, SHOC2, FCGR3A, NONO, MAGT1, ACTG1, PARVG, ARHGDIA, ZNF451, RBM8A, TBC1D9B, SP100, EIF3H, METAP2, SERBP1, ERLEC1, LYN, RHOT1, IRF8, OPTN, BROX, POLR3GL, CMTM6, M6PR, GOLT1B, CMAS, TIPRL, PPP4R2, MFSD1, MGST1, ZRANB2, MPC2, VPS13C, ATP5MF, ZKSCAN1, SPPL2A, FRYL, COX6A1, ADGRE5, SNW1, SLC25A36, MANBA, AKAP13, ATP6V0B, U2SURP, DCSTAMP, SUCLG1, CKLF, ACBD3, ITGB1BP1, TMEM123, LPAR6, CALR, DEGS1, WDR1, AGPS, CYBB, ATP6V1B2, PTAFR, PLPBP, FAM204A, CHD4, ANKLE2, CTR9, ARL6IP1, HSP90AA1, PKM, HNRNPM, USP8, PMP22, RCBTB2, CPVL, ANPEP, AZIN1, SMARCA5, FCN1, CSTB, EIF2S3, TAF7, PHPT1, HADHB, SERPINB1, OSBPL1A, EFHD2, COLEC12, ITSN2, EVI5, CAPZA1, OGFRL1, SMIM14, JAML, ACTN1, PDS5A, GSPT1, ITGB1, TMEM14C, ACTR3, KIDINS220, MS4A7, LAPTM5, GNAI2, TNFAIP2, HDGF, FKBP3, FDX1, HNRNPF, RNF11, IDH1, NIN, RIT1, C5AR1, GSAP, BLTP1, UFD1, FPR3, TOMM70, ARF1, TIMMDC1, ZYX, EIF2AK1, AHCYL1, CERT1, ARLN, NAP1L1, BCLAF1, RHOA, PRKAR2A, PSMA7, MT-CO1, COPE, NUDC, FCGRT, S100A11, TXNL4A, RPL7A, CSF1R, USO1, AP2M1, CD74, PPCS, LACTB, PRP4K, KHDRBS1, ZFYVE16, HNRNPU, IVNS1ABP, SCPEP1, CTTNBP2NL, UBL3, PIK3AP1, PAK2, ZNF148, MBNL1, NDUFB8, TRAM1, RAB31, PSAP, RPL18, ATRX, GLS, RNF7, SRSF5, USP32, ANP32A, ANXA2, SSU72, CAT, NAA50, RHEB, AP1AR, APOE, BMP2K, MRPS7, JTB, CYP1B1, BCL2A1, ZMYND11, ASH1L, FCGR2B, VPS26A, PSMC2, RBM25, CYFIP1, RPL28, LHFPL2, IPO7, BUB3, UBL5, PLBD1, ECHDC1, NUCB1, SYNGR2, HEXA, HNRNPR, VSIG4, RNF130, TMEM160, USP16, TENT5A, KMT5B, RXRA, MEAF6, DDX5, FRG1, USP1, SPEN, TMF1, TSPAN14, EMILIN2, UTRN, KMT2E, EZR, EIF4G2, HNRNPK, RPL35, FUCA1, RBM23, EIF3D, SPG21, CYBA, USP33, SUB1, ANKRD12, ITM2B, RPL26, RPS19, IARS2, SCAF11, BEX4, NCF2, CTSL, SOAT1, CTNNA1, RPL29, APP, MCL1, LAT2, DDX18, CEP350, SRP54, RPS5, POLR1D, LNPK, B3GNT2, SRSF10, IQGAP2, RMDN1, IFI6, SEC11A, TTC3, KRAS, BAX, FAR1, SSBP1, RAP1A, SUPT20H, SLA, GHITM, RPS13, ATP6V0A1, NSD1, CD52, ASNSD1, NDUFA13, FEZ2, CWC15, CAST, MDM2, RNF149, MORF4L1, ALDOA, EEF1B2, DNAJC8, SLAIN2, RPL27, SEPHS2, AZI2, SPRED1, GPBP1, REL, TNFAIP8, RTF2, SPCS3, SCARB2, RPS9, PICALM, FAM50A, ITPR2, BPTF, GNL2, XRN2, RECQL, SNX2, CDC50A, CBL, PARP4, SOD1, UXS1, ARFGEF1, A2M, RPL24, ZDHHC6, GLIPR1, RAC1, DMAC1, SAMD9, HVCN1, BIRC6, OPA1, APPL1, SSB, PLAUR, PDCD6IP, NDUFA1, BTK, AQP3, ABHD2, SERINC1, LTN1, MYH9, PRKCD, ATP5MG, LMAN1, ERH, PLA2G15, DCAF7, METTL9, RETN, CDC42BPB, GOLGB1, SYNCRIP, IFNAR1, RBBP4, TARS1, YWHAB, CHMP3, BNIP2, COA3, VIM, TMEM14B, STIP1, YBX1, RAD23B, ENO1, FN1, LRP1, CIAO2A, SNRPD2, G3BP2, CREG1, MT-ND5, RNASE6, MSN, SERPING1, CCL2, PNISR, DAD1, PDXK, RBPJ, ETF1, LST1, MT-ND4, EEF1A1, DHX36, CMC2, SEC11C, BCAP31, PHF3, PPP1CC, NRDC, CLINT1, LGALS1, SMIM10L1, LSM7, NCOA4, USP3, VDAC1, PSMC5, RPL34, DERL2, PLRG1, ADAM17, MYL6, MRPS10, FAM120A, MT-ND2, SPI1, GLG1, HLA-A, DIAPH1, EVI2B, EIF2AK2, ATP5F1A, RAB10, H2AZ2, LGALS8, MAN1A2, PLD3, NKTR, PSMD7, PPP1CB, GCHFR, RNF13, FFAR4, PRKACB, PPP3CA, COPS9, ENSA, TGFBR1, LAMP1, NDUFB3, FERMT3, CAP1, MAP1LC3B, PBRM1, TPM3, HSPD1, ABI1, MYL12B, IDI1, CHMP2A, CEBPB, CD109, YBX3, PSMD14, MESD, RAB7A, PTTG1IP, SPCS2, RAB5C, YWHAQ, WSB1, PDCD10, AKAP11, PECAM1, BAZ1B, CD81, YWHAG, GTF2A2, RPS6KA3, MAPKAP1, HLA-DPB1, SETD3, ATRAID, ACE, TPI1, SFT2D2, PRDM2, GNS, NIPBL, HNRNPC, NRBP1, FKBP15, SGK1, EIF3I, PRPF40A, NCEH1, RALB, MBD2, PHTF2, GRN, RNF213, DNAJA1, LITAF, TCEAL4, DDX3X, RPL5, HNRNPA3, NIPA2, RPL7L1, MLEC, CDV3, LAMTOR2, FNDC3B, TOP2B, RPS27, QSOX1, MAF, RNASE1, LGALS3, ATP6V0D1, C6orf62, MRC1, OSBPL11, TPMT, AP2S1, THOC7, SLC25A24, ATP5PD, ST13, TMOD3, MPP1, KMT2C, GLUL, MNDA, PARP14, MYO5A, SAMSN1, YWHAZ, RSL24D1, SELENOF, HOOK3, VASP, ATP2C1, IL10RB, MT-CO2, ATP1B3, MYO9B, LAPTM4A, SRRM2, RPS7, TMEM165, MFSD6, CD84, SDHB, LCP1, PDIA6, TUBA1C, PRKAR1A, OSBPL8, RTN3, VPS29, STX8, WASHC4, STAT3, COX14, FKBP1A, HSD17B11, PABPC4, GNB1, SMAP2, KPNB1, TCP1, KYNU, TUBA1B, API5, RSRP1, SUPT16H, CHMP5, YME1L1, GNAS, PJA2, RAPGEF1, MPHOSPH8, LRPAP1, SNX3, CYTH1, USP15, BZW1, BANF1, HIPK3, DDX42, SELENOT, LUC7L3, MORF4L2, LTAP1, CAPZB, HDLBP, SSR1, RPS11, CST3, TSN, LPCAT2, DHX29, GLO1, UBQLN1, SPAG9, SDAD1, MRPS34, SQSTM1, AKR1A1, CAPNS1, LEPROT, TAX1BP1, ACOX1, SON, CPQ, EMP3, TIAL1, SNX5, SPATS2L, SLK, TMED10, PTMA, SERF2, SRP72, FYTTD1, ASAH1, CCDC47, CAPG, PGK1, LAMTOR1, KDM5A, SRRM1, SLC39A10, S100A6, HSD17B4, CITED2, MYD88, FBXO9, TAOK3, COMMD6, CD59, APOBR, PITPNB, KTN1, FCGR2A, ATP1A1, GTF3C6, GPR34, KPNA4, HSBP1, ARPC5, EIF4B, HP1BP3, RIOK3, ANP32E, GOLIM4, MEF2A, RAB11A, BRD7, WBP11, STK4, LSP1, NEDD8, GCA, HSPA4, COX7C, RSL1D1, GBP4, RPL10A, GIGYF2, SIPA1L2, CFLAR, MOB1A, SCCPDH, FERRY3, GSTO1, CRBN, H1-4, TLR8, PIAS1, NDUFA11, MT-CO3, PPARG, VPS41, DDX6, SLC25A5, RPN1, TRMT10C, PRRC2C, BCCIP, ATM, RGCC, WAC, BLOC1S1, RPL3, CCT8, ARGLU1, SH3BGRL3, TFRC, HNRNPD, PTPMT1, TMA7, SLC44A1, GM2A, ERP44, CD63, OCIAD1, MT-ATP6, P2RX4, NCOR1, MDFIC, ASPH, SCIMP, REX1BD, HUWE1, TBK1, NDUFA6, BRI3, PRNP, NSRP1, MRPS5, RSF1, RTF1, TRIR, ID2, NDUFB2, ILRUN, FUCA2, ISCU, UBTF, HLA-DPA1, CHD9, PCM1, DNAJB6, MYOF, NPL, NDUFC1, ACAA2, SWAP70, BAG1, MIA3, RPS4X, CUL5, SOD2, RPS3A, LSM3, CCT5, MIS18BP1, UFL1, RPS17, SPTLC1, ZFR, AP3D1, MRPL47, DNAJC10, UBE3A, TIPARP, ZNF518A, RAD23A, MRPL20, PIK3R1, WAPL, AKAP9, CBX3, HNRNPAB, REV3L, IQGAP1, RAB5IF, RPL14, POR, UQCRH, RFK, MCEMP1, DCPH1, DOCK10, LYST, PSME2, BRD4, XBP1, CNBP, TMEM87A, ATP9B, RBMX, TKT, TMEM230, SGMS2, CMPK1, UBXN4, EMC3, ETFA, TCF7L2, RILPL2, TBC1D15, IL13RA1, SEC14L1, SF3B1, GGA2, CD68, ANXA11, NTAN1, MRPL16, APMAP, RAB21, ZFAND5, DPP7, STAC, PTPRC, SNX1, TXNL1, ZNF706, SEL1L, ITGAM, KIF1B, ZFAND6, HSD17B12, TM9SF3, RSRC2, CCDC25, DYNC1I2, NMD3, RALBP1, CAMLG, EMC10, CNTRL, ARF3, LDHA, FGD4, CYP20A1, FAM107B, USP47, GOLM1, ARRB2, NDUFA10, SDC2, PIP4K2A, CAB39, NUCLEOLIN, SNRNP27, CLEC5A, ANXA5, ROCK2, ANXA4, RNMT, NFE2L2, PPP1CA, SETX, IFITM3, DBI, STT3B, SF1, RB1, NUMB, NPTN, HNRNPA2B1, FLNA, IMMT, TBC1D2, COPZ1, CDC73, EVI2A, PRDX3, GPCPD1, GDI2, DYNC1H1, DARS1, SCFD1, NUCB2, SAR1A, CD9, RPS24, LRPPRC, TREM2, ARRDC4, NARS1, ATP6V1E1, ZDHHC20, ACAP2, MAN1A1, ADAM9, BHLHE41, ARPC1B, ALAS1, CPM, IVD, HNRNPH3, PHF20L1, UFM1, CYRIB, RPL6, PTPRE, SAMHD1, CEBPZOS, SPTSSA, MACF1, MAPRE1, USP9X, CHCHD2, RPS15A, AP3S1, HM13, LARP4B, TNKS2, WNK1, EPRS1, LRRFIP1, FBXW7, ADAR, FOXN3, ASAP1, KCTD12, TFEC, BOD1L1, UFC1, NUFIP2, ATP6V1F, KDM1B, HCLS1, ATL3, COPB1, CXCL3, RBM47, TGOLN2, MAP4, C11orf58, TMEM50A, PTP4A2, CD302, VPS4B, CRYBG3, CIRSR, EIF4A2, COX4I1, FGFR1OP2, YTHDF2, ZCCHC2, ZNF217, PDHA1, MORC3, ALCAM, IRAK3, DOK2, CALU, CAPN2, DNASE2, VPS36, REST, GLRX, PAIP2, TUT7, OSTF1, SKAP2, BLTP3B, ZMPSTE24, TMEM167A, ATP6AP1, RPL23, RARS2, TMED9, NDUFB1, COX7A2, GTF3A, DPYSL2, SNX14, RPL15, CHD8, VCP, ATP6AP2, ATP5ME, DNAJC13, DNM1L, BAZ1A, NACA, RPF1, FGR, DNAJB14, VPS35, TPM4, CDC42, ATP6V1A, LIN7C, EIF5, RB1CC1, CAPRIN1, WIPF1, LYAR, SEC63, TAOK1, HLA-C, ABHD12, STX4, C9orf78, TMCO1, COMMD8, STAG2, SKIL, CUL2, ACP5, SH3GLB1, TMEM59, STX12, BHLHE40, COP1, PLA2G7, ARHGAP18, GNB2, C19orf53, CSGALNACT2, ERP29, ADK, COXFA4, B2M, EML4, MT-CYB, RNASEH2B, NDUFA5, DPYD, CLTA, ANAPC16, MCOLN1, RAP1B, PDK4, WASF2, STK10, UBE2D2, HMGN2, CCT6A, ANXA7, YWHAH, RNASEH2C, ITCH, IRF2BP2, USP14, UBE2D3, PDXDC1, UGP2, SMARCC1, PFDN2, PAFAH1B1, NR3C1, PTPN12, SHTN1, TXNRD1, CCL18, CEP170, IBTK, BIN2, GINM1

Column: Table_5.xlsx-HLA-DR_MФ-Genes
Caption: those macrophage states with a minimum of 30 DE genes between COPD and control (**Table S5**)  Click here for additional data file
Genes (27): ANXA2, CYBB, PSAP, FTL, HLA-DRB1, EIF1, APLP2, HSP90AA1, GPNMB, CANX, MRC1, MT-CO3, B2M, YWHAB, MSR1, YBX1, PSMA7, VIM, FN1, PLXDC2, MYL6, TMSB4X, FABP4, FBP1, SERF2, LAPTM5, MT-CO1

Column: Table_5.xlsx-IFIT_MФ-Genes
Caption: those macrophage states with a minimum of 30 DE genes between COPD and control (**Table S5**)  Click here for additional data file
Genes (142): RNF149, PTPRC, ANXA1, GHITM, AKAP13, SAT1, ATP5MC3, G3BP2, ALCAM, CD36, BTK, DAB2, TAX1BP1, ARHGDIB, SAMHD1, UBE2D3, CD74, PSMA7, IFI27, SERP1, APLP2, EFHD2, TGOLN2, IFNAR1, CPVL, NAMPT, CALR, C11orf58, GPCPD1, UBB, LCP1, CCDC88A, PTAFR, ACTR2, RPL27, CEBPB, MT-CO1, ARHGAP30, INHBA, CD63, SMARCA5, GSTO1, MT-ND4, HLA-DRB1, HNRNPA2B1, GPNMB, PGK1, DYNLT3, ACTG1, FCGR3A, CORO1C, ACTR3, APOC1, HADHA, EVI2B, TLN1, DOCK8, PABPC1, GDI2, SPRED1, GLUL, ANKRD12, EIF3A, MRC1, SLC16A3, RPL37, CAPZA2, FABP4, C5AR1, B2M, MYL6, PDCD10, LAMP2, RHOA, CSDE1, CAP1, LRRFIP1, ATP5PD, LMNA, CDC42, CDC50A, CYBB, LIPA, ARL8B, PAK2, CAPG, PTMA, ADAM10, VPS26A, CYBA, ATG3, RAP1A, ZFAND5, YWHAB, NDUFB2, PTP4A2, CAPZB, SARAF, COTL1, TRAM1, SNX10, TMEM165, EIF4G2, MSR1, PLBD1, UBC, MEF2A, PARVG, PDIA3, CFLAR, PDIA6, EMILIN2, NDUFA13, PRPF40A, HSPA5, TPM3, EZR, MT-CO3, CD68, ARPC5, ELF1, POR, FN1, TYMP, TMBIM6, YWHAH, CXCL10, LAPTM5, IQGAP1, RBM3, LYN, VCAN, ARRB2, YBX1, HSP90AA1, TXNL1, AIF1, HSP90B1, FBP1, DBI, BCL2A1, MCEMP1

Column: Table_5.xlsx-proliferat_MФ-Genes
Caption: those macrophage states with a minimum of 30 DE genes between COPD and control (**Table S5**)  Click here for additional data file
Genes (323): TNFAIP2, PDIA6, S100A6, TMEM165, CHD9, MFSD1, B2M, RAB2A, USP1, SMC1A, ATP9B, MT-CO1, BCAT1, HP1BP3, PTPRC, GSN, PCM1, RPS2, DDX17, RAD21, EMILIN2, CYB5B, CTSB, CKS1B, N4BP2L2, GPCPD1, USO1, TMEM123, SPCS3, HNRNPK, VSIG4, TKT, HMG20B, CD46, ACP5, CANX, EEF1A1, MT-ND2, OS9, ITGB2, ATP5F1C, ALAS1, SMARCA5, APPL1, SDCBP, GPRIN3, MYL6, FNBP1, RNF168, ARL8B, CD36, BACH1, DNAJC13, ANLN, CTSS, TOP2A, ATP6AP2, PPARG, ATP5F1A, TMOD3, ANXA2, RAB8A, YBX1, PPP1CC, RESF1, NDUFB9, ERBIN, TAOK1, IQGAP1, HNRNPR, PTMA, RNF13, HNRNPH1, BAZ1B, TCP1, APOE, LIPA, GOLM1, RTN3, KIF5B, CREG1, RPL11, SERPINA1, S100A11, LMNB1, YWHAE, EIF3A, EVI2A, NCEH1, SORT1, TTC1, PRPF40A, MIS18BP1, PAIP2, AKAP13, H1-5, TMBIM6, EZR, ANP32B, CD164, MACROH2A1, PTPN12, MLEC, SNX2, KHDRBS1, MORF4L1, RPL13, HNRNPA2B1, MSR1, CTSZ, YWHAZ, DNMT1, TPM4, MT-ND4, HMGB2, RPL12, PRIM1, UBC, TYROBP, MT-CO2, PSMB1, IRAK3, FLNA, HNRNPU, PTMS, SSR3, RBPJ, PDIA3, MTDH, TAF15, CKS2, NIPBL, CDC50A, TLN1, VIM, IGSF6, SETD2, PFN1, ASAH1, LTA4H, MYH9, FN1, CLEC7A, GNAI2, RPS11, PPM1G, SMC4, ATL3, LRRFIP1, TFEC, SLC25A3, CYBB, DIAPH1, CALM2, SFPQ, ROCK2, GPNMB, GLUL, SERP1, HSP90AA1, SCP2, AHNAK, NUCKS1, HNRNPAB, CBX3, ARHGDIB, NFE2L2, CCDC88A, CD109, VPS26A, GSTO1, ARL6IP1, TUBB, CTSD, BAZ1A, KPNB1, CHMP5, LDHA, HSP90B1, NAP1L1, SLC31A1, CSDE1, CENPU, PDCD4, LCP1, BLVRA, SMARCC1, FAM111A, HADHA, H2AZ1, HNRNPC, FKBP3, DCAF7, H4C3, IFNAR1, EZH2, CMTM6, CYBA, MDH1, VMP1, MSN, XPO1, IFI27, UBQLN1, SCPEP1, SRSF3, RPL24, SNRNP70, ERLEC1, HERC5, PABPC1, EIF4G2, SLC11A1, ZEB2, CPM, CCNA2, PLXDC2, EIF2AK1, RAB8B, SELENOF, CEP57, ADAM10, PTAFR, ACTR2, DICER1, FBXL5, SERF2, HMGN1, MRC1, SAMHD1, MT-ATP6, SRSF10, CDC42, CD63, TXNL4A, MT-ND4L, DNAJC10, RSL1D1, LITAF, CENPF, RHOA, GLYR1, RTF1, H1-3, MBNL1, APLP2, RIF1, DLGAP5, KNL1, TMPO, CEP350, SET, RTN4, SPAG9, MT-CO3, ALCAM, WAPL, CLEC12A, PDCD6IP, TMED10, FBP1, H2AZ2, CHURC1, NCF2, CBX5, SMCHD1, RPL15, NUSAP1, GAS2L3, SCARB2, MKI67, DHX15, IFI16, FAR1, RBBP7, SEPTIN7, TUBA1B, PEA15, LPL, RAB7A, COPS9, NCKAP1L, RPL35, REST, CALM1, CD81, ZFAND5, CST3, CSTB, KTN1, IFNGR1, PSMC3, OXR1, RPS17, NIBAN1, CTSH, CALR, CAP1, GDI2, CAPG, YWHAH, ARHGAP30, TPI1, ATP6V1B2, DNASE2, MT-CYB, RAB10, CORO1C, LAPTM5, ACSL4, PSMA7, NAP1L4, SEPTIN11, DNAJC8, BRI3, TBC1D15, PLBD1, PRNP, USP15, CAST, MAPKAP1, RBMX, DNAJC7

Column: Table_5.xlsx-HLA-DQ_MФ-Genes
Caption: those macrophage states with a minimum of 30 DE genes between COPD and control (**Table S5**)  Click here for additional data file
Genes (28): LIPA, CYBB, PSAP, TPM3, TPT1, VIM, HLA-E, HLA-DQB2, PSMA7, FTL, HLA-DRA, TMSB4X, MT-CO1, MT-CYB, CALM1, CTSB, MT-ND2, FN1, CTSC, TPM4, RPS6, FBP1, MT-ND4, NCF2, MT-CO3, B2M, ACTR2, HNRNPA2B1

Column: Table_5.xlsx-Monocyte-Genes
Caption: those macrophage states with a minimum of 30 DE genes between COPD and control (**Table S5**)  Click here for additional data file
Genes (36): RPL30, MARCO, MT-CO3, SH3BGRL3, FCN1, TMSB10, ACTB, ENO1, ZEB2, CALM2, LYZ, RPL36, TMSB4X, RPL27A, RPS13, HLA-E, RACK1, RPS14, B2M, RPS24, CYBB, MYL6, MRC1, RPS8, MT-CO2, AP1S2, HSP90AA1, APLP2, IGSF6, PABPC1, RPS19, MT-CO1, RPS18, FGL2, RPLP1, TXNIP

Column: Table_5.xlsx-ILC-like_MФ-Genes
Caption: those macrophage states with a minimum of 30 DE genes between COPD and control (**Table S5**)  Click here for additional data file
Genes (7): FBP1, LCP1, B2M, CCL5, PABPC1, APLP2, RPL27

Column: Table_5.xlsx-MФ_ery-Genes
Caption: those macrophage states with a minimum of 30 DE genes between COPD and control (**Table S5**)  Click here for additional data file
Genes (14): FTL, LYZ, HLA-DRB1, MT-CO1, AIF1, RPL31, MRC1, RPL19, MT-CO3, ATP5F1E, CYBB, APOC1, B2M, HLA-DRA
